Gene lists read by software from the paper's tables and supplementary files (Rummagene). Names were converted to human gene symbols, whatever the organism studied; row order is not kept.

Genes (7): HOXA11 HOXA13 HOXA2 HOXA3 HOXA9 HOXB3 HOXB4
Column: media-1.pdf-14-HOXB5

Genes (12): C5AR1 CD14 CD34 CD38 ELANE FCER1A FCN1 LYZ MPO MSI2 PTPRS TCF4
Column: media-1.pdf-19-MEIS1_1_436EGR1

Genes (16): C5AR1 CD14 CD34 CD38 CEBPD CTSG EGFL7 ELANE FCN1 HBB LYST MNDA MPO MSI2 PTPRS TCF4
Column: media-1.pdf-19-EGR1_MEIS1

Genes (13): C5AR1 CD14 CEBPD CLEC10A CLEC4A CLEC4C FCER1A HBB HBD KIT LYZ PTPRS TCF4
Column: media-1.pdf-20-MNDA

Genes (14): ALDOA ALDOC ENO1 GAPDH GPI HK1 HK2 LDHA PDK3 PDP1 PFKM PGK1 PKM TPI1
Column: media-1.pdf-68-1_696_PDK4

Genes (16): ALDOA ENO2 GPI HK1 HK2 LDHB PDK1 PDK2 PDK4 PFKM PFKP PGAM1 PKM SLC16A1 SLC16A3 SLC2A1
Column: media-1.pdf-68-LDHD

Genes (16): ALDOA ENO1 ENO2 HK2 HK3 LDHA LDHB PDK1 PDK2 PDK3 PDP1 PFKP PGK1 PGK2 PKM TPI1
Column: media-1.pdf-68-PDK4

Genes (16): ACO1 ACO2 CS FH GLS GLUL IDH1 MDH1 MDH2 NDUFB9 OGDH PDHA1 PDHB SDHA SLC1A5 SUCLG1
Column: media-1.pdf-69-PFKP_SUCLG2

Genes (17): ACO1 ACO2 CS FH GLS GLUL IDH1 IDH2 MDH1 MDH2 NDUFB3 PDHA1 PDHB SDHA SLC1A5 SUCLG1 SUCLG2
Column: media-1.pdf-69-OGDH

Genes (15): CS FH GLS GLUL IDH1 IDH2 MDH1 MDH2 NDUFC1 OGDH PDHA1 PDHB SDHA SLC1A5 SUCLG1
Column: media-1.pdf-69-SLC2A1_SUCLG2

Genes (16): NDUFA10 NDUFA12 NDUFA13 NDUFA3 NDUFA5 NDUFB1 NDUFB10 NDUFB2 NDUFB6 NDUFB7 NDUFC2 NDUFS1 NDUFS2 NDUFS4 NDUFS6 NDUFS8
Column: media-1.pdf-73-NDUFB4

Genes (15): COXFA4 NDUFA10 NDUFA11 NDUFA3 NDUFA8 NDUFAF1 NDUFAF2 NDUFB11 NDUFB2 NDUFB5 NDUFB6 NDUFC1 NDUFC2 NDUFS4 NDUFS5
Column: media-1.pdf-73-NDUFS1

Genes (15): COXFA4 NDUFA13 NDUFA2 NDUFA3 NDUFA6 NDUFA9 NDUFAF3 NDUFB1 NDUFB2 NDUFB5 NDUFB7 NDUFB9 NDUFS3 NDUFS6 NDUFS7
Column: media-1.pdf-73-NDUFS2

Paper: PMC10862759
